Paper: PMC12138950
Source: Rummagene, which extracts columns of genes from supplementary tables. Genes are given as human symbols even where the study used another organism, and not in the table's order.

Column: main.nxml-Table_3-Transcription_Factor
Genes (17): TWIST2, EGR2, MAFB, VENTX, POU2F1, HEY1, TWIST1, BCL6B, MSC, SNAI1, FOXC2, ZNF138, ZNF469, ZNF721, MEIS3, PRRX1, SNAI2
